Gene lists read by software from the paper's tables and supplementary files (Rummagene). Names were converted to human gene symbols, whatever the organism studied; row order is not kept.

Genes (38): ABCB1 ABCG2 ACE ADRA2A AGT ALDH2 CELF4 COMT CYP1A2 CYP2B6 CYP2C19 CYP2C9 CYP2D6 CYP3A4 CYP3A5 CYP4F2 DPYD DRD2 F5 FABP2 GRIK4 GRIN2B HTR2A HTR2C LPA MUC21 NAT2 OPRM1 SLC28A3 SLC2A2 SLCO1B1 SULT4A1 TAS1R2 TPMT UGT1A1 UGT1A6 VEGFA VKORC1
Column: pone.0292131.s001.xlsx-Table_S1_AV_Data-Gene_Symbol; pone.0292131.s001.xlsx-Table_S3_Reproducibility-Unnamed_2; pone.0292131.s001.xlsx-Table_S7_Specificity-Unnamed_1
Caption: Human Genetic Cell Repository at the Coriell Institute for Medical Research (S1 Table in **S1 File**)  Analytical validation data.(XLSX)  Click here for additional data file

Paper: PMC10547200
